Paper: PMC10680212
Source: Rummagene, which extracts columns of genes from supplementary tables. Genes are given as human symbols even where the study used another organism, and not in the table's order.

Column: 12885_2023_Article_11651.nxml--Haplotypes
Caption: 0.509–0.926, p = 0.014 was significantly associated with a decreased risk of EOC (Table **3**)  Associatioin between inferred haplotypes of the PIWIL1 genes and EOC riskNo.%GCGGCCGTGGTCACCATCATGACG
Genes (5): ATM DOCK11 GCG GGT1 GUCY2C
